Paper: PMC10804332
Source: Rummagene, which extracts columns of genes from supplementary tables. Genes are given as human symbols even where the study used another organism, and not in the table's order.

Column: OSP4-10-e716-s001.docx-0-Unnamed_0
Genes (5): CCL2, TNF, IL6, PNPLA2, GAPDH
